Gene lists read by software from the paper's tables and supplementary files (Rummagene). Names were converted to human gene symbols, whatever the organism studied; row order is not kept.

Genes (7): FLII IGFBP5 MAPK7 MUC1 MYOCD RREB1 VCAN
Column: gku461.nxml--Gene
Caption: publication search will identify which mRNA targets are also expressed in mesenchymal cells (Table **2**)  Examples of known gene targets of miR-143 and miR-145ELK-1ERK-5FLIIGFBP5K-RASMUC1MYOCDRREB-1VCAN

Paper: PMC4081080
